Source: Rummagene, which extracts columns of genes from supplementary tables. Genes are given as human symbols even where the study used another organism, and not in the table's order.

Genes (77): ABI3BP, ACTA2, ADAM12, ANPEP, APLP1, AREG, BASP1, BDNF, BGN, BMP1, CADM1, CALD1, CALU, CAP2, CAPG, CCN1, CCN2, CD4, CD44, CD59, CDH11, CDH2, CDH6, COL11A1, COL12A1, COL1A1, COL1A2, COL3A1, COL4A1, COL4A2, COL5A1, COL5A2, COL5A3, COL6A2, COL6A3, COL7A1, COL8A2, COLGALT1, COMP, CSF1, CSF2, CSF3, CXCL8, HLA-DRA, HLA-DRB1, HLA-DRB3, HLA-DRB4, HLA-DRB5, ICAM1, IFNA1, IFNB1, IFNG, IL10, IL11, IL13, IL15, IL1A, IL1B, IL2, IL3, IL4, IL5, IL6, IL7, ITGA4, ITGAL, ITGB1, ITGB2, KNG1, PDGFA, SELP, SELPLG, TGFB1, TGFB2, TGFB3, TNF, VCAM1
Column: 41392_2025_2454_MOESM1_ESM.docx-0-Inflammatory_Genes

Genes (76): CD4, COPA, CRLF1, CSF1, CSF2, CSF3, CTHRC1, CXCL1, CXCL12, CXCL6, CXCL8, DAB2, DKK1, DPYSL3, DST, ECM1, ECM2, EDIL3, EFEMP2, ELN, EMP3, ENO2, FAP, FAS, FBLN1, FBLN2, FBLN5, FBN1, FBN2, FERMT2, FGF2, FLNA, FMOD, FN1, FOXC2, FSTL1, FSTL3, FUCA1, FZD8, GADD45A, GADD45B, GAS1, HLA-DRA, HLA-DRB1, HLA-DRB3, HLA-DRB4, HLA-DRB5, ICAM1, IFNA1, IFNB1, IFNG, IL10, IL11, IL13, IL15, IL1A, IL1B, IL2, IL3, IL4, IL5, IL6, IL7, ITGA4, ITGAL, ITGB1, ITGB2, KNG1, PDGFA, SELP, SELPLG, TGFB1, TGFB2, TGFB3, TNF, VCAM1
Column: 41392_2025_2454_MOESM1_ESM.docx-0-Inflammatory_Genes_1

Genes (76): ACVR1, ADAM8, ADCYAP1, ADORA1, AHSG, ANO6, APCS, APOL2, ASH1L, ASS1, B4GALT1, BTK, C2CD4A, C2CD4B, C3, CCR7, CD163, CD6, CEBPB, CNR1, COPA, CREB3L3, CRLF1, CRP, CTHRC1, CTNNBIP1, CXCL1, CXCL12, CXCL6, CXCL8, DAB2, DKK1, DNASE1, DNASE1L3, DPYSL3, DST, ECM1, ECM2, EDIL3, EDNRB, EFEMP2, EIF2AK1, ELANE, ELN, EMP3, ENO2, EPO, EXT1, F12, F2, F3, F8, FAP, FAS, FBLN1, FBLN2, FBLN5, FBN1, FBN2, FCGR2B, FERMT2, FFAR2, FFAR3, FGF2, FLNA, FMOD, FN1, FOXC2, FSTL1, FSTL3, FUCA1, FUT7, FZD8, GADD45A, GADD45B, GAS1
Column: 41392_2025_2454_MOESM1_ESM.docx-0-Inflammatory_Genes_2

Genes (78): ACVR1, ADAM8, ADCYAP1, ADORA1, AHSG, ANO6, APCS, APOL2, ASH1L, ASS1, B4GALT1, BTK, C2CD4A, C2CD4B, C3, CCR7, CD163, CD6, CEBPB, CNR1, CREB3L3, CRP, CTNNBIP1, DNASE1, DNASE1L3, EDNRB, EIF2AK1, ELANE, EPO, EXT1, F12, F2, F3, F8, FCGR2B, FFAR2, FFAR3, FN1, FUT7, GEM, GJA1, GLIPR1, GPC1, GPX7, GREM1, HTRA1, ID2, IGFBP2, IGFBP3, IGFBP4, IL15, IL32, IL6, INHBA, ITGA2, ITGA5, ITGAV, ITGB1, ITGB3, ITGB5, JUN, LAMA1, LAMA2, LAMA3, LAMC1, LAMC2, LGALS1, LOX, LOXL1, LOXL2, LRP1, LRRC15, LUM, MAGEE1, MATN2, MATN3, MCM7, MEST
Column: 41392_2025_2454_MOESM1_ESM.docx-0-Inflammatory_Genes_3

Genes (78): ACVR1, ADAM8, ADCYAP1, ADORA1, AHSG, ANO6, APCS, APOL2, ASH1L, ASS1, B4GALT1, BTK, C2CD4A, C2CD4B, C3, CCR7, CD163, CD6, CEBPB, CNR1, CREB3L3, CRP, CTNNBIP1, DNASE1, DNASE1L3, EDNRB, EIF2AK1, ELANE, EPO, EXT1, F12, F2, F3, F8, FCGR2B, FFAR2, FFAR3, FN1, FUT7, MFAP5, MGP, MMP1, MMP14, MMP2, MMP3, MSX1, MXRA5, MYL9, MYLK, NID2, NNMT, NOTCH2, NT5E, NTM, OXTR, P3H1, PCOLCE, PCOLCE2, PDGFRB, PDLIM4, PFN2, PLAUR, PLOD1, PLOD2, PLOD3, PMEPA1, PMP22, POSTN, PPIB, PRRX1, PRSS2, PTHLH, PTX3, PVR, QSOX1, RGS4, RHOB, SAT1
Column: 41392_2025_2454_MOESM1_ESM.docx-0-Inflammatory_Genes_4

Genes (77): GATA3, GSTP1, HAMP, HFE, HLA-E, HP, HPR, ICAM1, IL1A, IL1B, IL20RB, IL22, IL31RA, IL4, IL6, IL6R, IL6ST, INS, ITIH4, KLKB1, LBP, MBL2, MFAP5, MGP, MMP1, MMP14, MMP2, MMP3, MRGPRX1, MSX1, MXRA5, MYL9, MYLK, MYLK3, NID2, NLRP3, NNMT, NOTCH2, NPFF, NPY5R, NT5E, NTM, NUPR1, OGG1, OPRM1, ORM1, ORM2, OSM, OSMR, OXTR, P3H1, PARK7, PCOLCE, PCOLCE2, PDGFRB, PDLIM4, PFN2, PIK3CG, PLA2G2D, PLAUR, PLOD1, PLOD2, PLOD3, PLSCR1, PMEPA1, PMP22, POSTN, PPIB, PRRX1, PRSS2, PTHLH, PTX3, PVR, QSOX1, RGS4, RHOB, SAT1
Column: 41392_2025_2454_MOESM1_ESM.docx-0-Inflammatory_Genes_5

Genes (77): GATA3, GSTP1, HAMP, HFE, HLA-E, HP, HPR, ICAM1, IL1A, IL1B, IL20RB, IL22, IL31RA, IL4, IL6, IL6R, IL6ST, INS, ITIH4, KLKB1, LBP, MBL2, MRGPRX1, MYLK3, NLRP3, NPFF, NPY5R, NUPR1, OGG1, OPRM1, ORM1, ORM2, OSM, OSMR, PARK7, PIK3CG, PLA2G2D, PLSCR1, SCG2, SDC1, SDC4, SERPINE1, SERPINE2, SERPINH1, SFRP1, SFRP4, SGCB, SGCD, SGCG, SLC6A8, SLIT2, SLIT3, SNAI2, SNTB1, SPARC, SPOCK1, SPP1, TAGLN, TFPI2, TGFB1, TGFBI, TGFBR3, TGM2, THBS1, THBS2, THY1, TIMP1, TIMP3, TNC, TNFAIP3, TNFRSF11B, TNFRSF12A, TPM1, TPM2, TPM4, VCAM1, VCAN
Column: 41392_2025_2454_MOESM1_ESM.docx-0-Inflammatory_Genes_6

Genes (67): PPARG, PRCP, PTGER3, PTGES, PTGS2, REG3A, REG3G, RHBDD3, S100A8, SAA1, SAA2, SAA4, SCG2, SDC1, SDC4, SELENOS, SERPINA1, SERPINA3, SERPINC1, SERPINE1, SERPINE2, SERPINF2, SERPINH1, SFRP1, SFRP4, SGCB, SGCD, SGCG, SIGIRR, SLC6A8, SLIT2, SLIT3, SNAI2, SNTB1, SPARC, SPOCK1, SPP1, TAC1, TAGLN, TFPI2, TFR2, TGFB1, TGFBI, TGFBR3, TGM2, THBS1, THBS2, THY1, TIMP1, TIMP3, TNC, TNF, TNFAIP3, TNFRSF11A, TNFRSF11B, TNFRSF12A, TNFSF11, TNFSF4, TPM1, TPM2, TPM4, TREM1, UGT1A1, VCAM1, VCAN, VNN1, ZP3
Column: 41392_2025_2454_MOESM1_ESM.docx-0-Inflammatory_Genes_7

Genes (34): PPARG, PRCP, PTGER3, PTGES, PTGS2, REG3A, REG3G, RHBDD3, S100A8, SAA1, SAA2, SAA4, SELENOS, SERPINA1, SERPINA3, SERPINC1, SERPINF2, SIGIRR, TAC1, TFR2, TNF, TNFRSF11A, TNFSF11, TNFSF4, TREM1, UGT1A1, VCAM1, VEGFA, VEGFC, VIM, VNN1, WIPF1, WNT5A, ZP3
Column: 41392_2025_2454_MOESM1_ESM.docx-0-Inflammatory_Genes_8

Genes (68): ABCA3, AP3B1, ATP11A, BACH2, BMP15, BNC1, BTNL2, CASP10, CAV1, CCN2, CCR6, CFTR, CLCA4, CTLA4, CYBC1, DCTN4, DKC1, DPP9, DSP, EHHADH, FAM111B, FAM13A, FAS, FASLG, FSHR, GATM, GBA1, HLA-DPA1, HLA-DPB1, HLA-DRB1, HPS1, HPS4, IL1RN, IRF5, KIAA0319L, MRPS22, MUC5B, NDUFAF6, NHP2, PPARG, PRCP, PTGER3, PTGES, PTGS2, REG3A, REG3G, RHBDD3, S100A8, SAA1, SAA2, SAA4, SELENOS, SERPINA1, SERPINA3, SERPINC1, SERPINF2, SIGIRR, TAC1, TFR2, TNF, TNFRSF11A, TNFSF11, TNFSF4, TREM1, UGT1A1, VCAM1, VNN1, ZP3
Column: 41392_2025_2454_MOESM1_ESM.docx-0-Inflammatory_Genes_9

Genes (68): ABCA3, ABCD1, ABCD2, ADCY7, ALOX5, AP3B1, APOD, APPL1, APPL2, ATP11A, BACH2, BAP1, BMP15, BNC1, BTNL2, CASP10, CAV1, CCN2, CCR6, CD6, CFTR, CHID1, CLCA4, CLEC7A, CTLA4, CUEDC2, CYBC1, DCTN4, DKC1, DPP9, DSP, EHHADH, F2, FAM111B, FAM13A, FAS, FASLG, FSHR, GATM, GBA1, GBP5, GPSM3, HIF1A, HLA-DPA1, HLA-DPB1, HLA-DRB1, HPS1, HPS4, IL17A, IL17B, IL17D, IL17F, IL17RC, IL1R2, IL1RN, IL6, IRF5, KIAA0319L, KPNA6, LEP, LILRB4, MACIR, MAPK14, MEFV, MRPS22, MUC5B, NDUFAF6, NHP2
Column: 41392_2025_2454_MOESM1_ESM.docx-0-Inflammatory_Genes_10

Genes (59): ABCD1, ABCD2, ADCY7, ALOX5, APOD, APPL1, APPL2, BAP1, CD6, CHID1, CLEC7A, CUEDC2, F2, GBP5, GPSM3, HIF1A, IL17A, IL17B, IL17D, IL17F, IL17RC, IL1R2, IL6, KPNA6, LEP, LILRB4, MACIR, MAPK14, MEFV, NKX2-1, NOP10, NR5A1, NUP107, PARN, PLEC, POLR3H, PRKCD, PRTN3, PSMC3IP, PTPN22, RAC2, RASGRP1, RCBTB1, RNF168, RTEL1, SFTPA1, SFTPA2, SFTPC, SLC34A1, SP110, SPIDR, STING1, STN1, STX1A, TERT, TGFB1, THOC2, TINF2, ZCCHC8
Column: 41392_2025_2454_MOESM1_ESM.docx-0-Inflammatory_Genes_11

Genes (49): MYD88, NKX2-1, NLRC3, NLRP7, NOD2, NOP10, NOS2, NR5A1, NUP107, PARN, PDCD4, PER1, PLA2G3, PLD3, PLD4, PLEC, POLR3H, PPARA, PRKCD, PRTN3, PSMC3IP, PTPN22, PYCARD, RAC2, RASGRP1, RCBTB1, RNF168, RTEL1, SFTPA1, SFTPA2, SFTPC, SIRPA, SLC34A1, SP110, SPIDR, STAT3, STING1, STN1, STX1A, TERT, TGFB1, THOC2, TICAM1, TINF2, TLR4, TLR6, TNF, ZC3H12A, ZCCHC8
Column: 41392_2025_2454_MOESM1_ESM.docx-0-Inflammatory_Genes_12

Genes (58): ATP11A, BMP7, CALCA, CCL11, CCL2, CCL3, CCL4, CCL5, CCN2, CCR2, CCR3, CEBPB, CMA1, CSF2, CSF3, CXCL2, CXCL8, CYSLTR2, DPP9, DSP, EDN1, EGF, ELMOD2, ELN, FAM13A, FGF1, FGF2, FGF7, GREM1, HGF, HMOX1, IGF1, IL12B, IL13, IL1B, IL4, IL5, IL6, MECP2, MYD88, NLRC3, NLRP7, NOD2, NOS2, PDCD4, PER1, PLA2G3, PLD3, PLD4, PPARA, PYCARD, SIRPA, STAT3, TICAM1, TLR4, TLR6, TNF, ZC3H12A
Column: 41392_2025_2454_MOESM1_ESM.docx-0-Inflammatory_Genes_13

Genes (41): MMP9, MT2A, MUC5B, MYD88, NFE2L2, NLRC3, NLRP7, NOD2, NOS2, PARN, PDCD4, PDGFA, PDGFB, PER1, PLA2G3, PLAU, PLD3, PLD4, PPARA, PTX3, PYCARD, RTEL1, SERPINA1, SFTPA1, SFTPA2, SFTPC, SIRPA, SKIL, SMAD7, SPP1, STAT3, STN1, TERT, TGFA, TGFB1, TICAM1, TIMP1, TLR4, TLR6, TNF, ZC3H12A
Column: 41392_2025_2454_MOESM1_ESM.docx-0-Inflammatory_Genes_14

Genes (38): ACVR1, ADCYAP1, ALOX5, B4GALT1, CD163, EPO, FCGR2B, FN1, GBP5, HAMP, HFE, HIF1A, HLA-E, ID1, IFNG, IL10, IL11, IL1A, ITGB1, ITGB2, ITIH4, KLKB1, LEP, LILRB4, MYLK3, OSMR, PLA2G3, PLD3, PRCP, PRDX4, PTGS2, SAA1, SELP, SIGIRR, TNFSF11, UGT1A1, VCAM1, VNN1
Column: 41392_2025_2454_MOESM1_ESM.docx-1-Human_Diff-Inflammatory_Genes; 41392_2025_2454_MOESM1_ESM.docx-1-Human_Diff-Inflammatory_Genes_1

Genes (56): AHR, ASH1L, ATF2, ATF4, CEBPA, CEBPB, CEBPD, CREB1, DDIT3, E2F1, EGR1, EGR2, ETV4, FOS, FOSB, FOSL2, HDAC11, HDAC3, HMGA1, HMGB2, HSF1, IRF5, IRF8, JUN, JUNB, JUND, KLF4, LRRFIP1, NFAT5, NFIL3, NFKB1, NFKBIA, NR4A1, OTX2, PPARA, RBPJ, REL, RELA, SIRT1, SMAD3, SMAD4, SMAD7, SMYD3, SP1, SPI1, STAT1, STAT3, SUGP1, TBP, USF1, USF2, VDR, XBP1, YY1, ZFP36, ZNF300
Column: 41392_2025_2454_MOESM1_ESM.docx-3-Human_TRRUST-TFs

Paper: PMC12550102
